Paper: PMC12290928
Gene lists read by software from the paper's tables and supplementary files (Rummagene). Names were converted to human gene symbols, whatever the organism studied; row order is not kept.

Column: ao5c05895.nxml-1-biological_process_GO_0098_742_cell_cell_adhesion_via_plasma-membrane_adhesion_molecules
Genes (52): IQGAP1 ITGB8 PCDHGB3 PCDHB4 PPP1R12A ADGRB1 KIF23 ADAM10 PCDHGA12 JAK2 HSP90B1 VEZT SYNE2 ADAM9 CDHR5 PCDHGA5 CD46 NCKAP1 ALCAM ROBO1 CDHR4 CAV3 LRRC4 FER YES1 PCDHGA6 LMO7 RND3 RDX CDHR2 LDB3 ERBIN SSX2IP LIN7C CDH26 ITGAV RHOU EMB CLDN18 DST FRS2 TWF1 NHS ITGA2B USP33 SYNPO2 VIM PCDHGC4 PCDHGB4 TENM2 CXADR DLG1

Column: ao5c05895.nxml-2-biological_process_GO_0098_742_Cell_cell_adhesion_via_plasma-membrane_adhesion_molecules
Genes (17): CLDN18 CLDN20 SLITRK2 PCDHGC4 PCDHGA7 PCDH19 AMIGO3 CNTN2 PCDHGB3 PCDHA10 PCDHGB4 PCDHGA8 PCDHA9 CDHR2 PCDHGA9 PCDHA5 CDHR5
